Source: Rummagene, which extracts columns of genes from supplementary tables. Genes are given as human symbols even where the study used another organism, and not in the table's order.

Genes (11): CTLA4, CXCL13, FCGR3A, FGFBP2, GZMB, LAG3, SELL, STAT1, STAT4, STAT5A, TNF
Column: OMCL2023-5885203.nxml--Description
Caption: significantly negatively correlated with exhausted T cells (∗p < 0.05 and ∗∗∗p < 0.001) (**Table 1**)  Correlation analysis between APPL1 and gene markers of different types of T cells form TIMERCorTh1STAT4STAT1TNFTh2STAT5AEffector T cellFGFBP2FCGR3ANaïve T cellSELLExhausted T cellLAG3CXCL13PD-1 (PDCD1)CTLA4GZMB

Paper: PMC9957629
